Paper: PMC11409194
Gene lists read by software from the paper's tables and supplementary files (Rummagene). Names were converted to human gene symbols, whatever the organism studied; row order is not kept.

Column: CAM4-13-e70247.nxml-TABLE_2-Gene
Genes (6): ANTXR2 APOH BST1 COL6A3 NRP1 SPARCL1

Column: CAM4-13-e70247-s001.docx-0-Gene
Genes (39): ACE ANTXR2 APMAP APOC1 APOH APOM BST1 C1S CAPG CD109 CD163 COL6A3 ENG ENPP2 ESD FBLN1 FH GSN HAGH HINT1 ICAM1 ITIH2 KNG1 LUM NCAM1 NEGR1 NRP1 PARK7 PDGFRB PLG PLXDC2 PRCP PRDX1 PROS1 SPARCL1 TNXB TPI1 VASN YWHAB
